Paper: PMC5223067
Source: Rummagene, which extracts columns of genes from supplementary tables. Genes are given as human symbols even where the study used another organism, and not in the table's order.

Column: main.nxml--Lectin
Caption: (DC-SIGN), SIGN-R1, mannose receptor (MR), Collectin (MBL, SP-A, SP-D) and selectins (L-, P-, E-) (**Table 2**)  A summary of the C-type lectin receptors dealt with in this reviewHumanMRDC-SIGNSIGN-R1Dectin-1Dectin-2L-selectinP-selectinE-selectin
Genes (5): CD209, NR3C2, SELE, SELL, SELP
